Gene lists read by software from the paper's tables and supplementary files (Rummagene). Names were converted to human gene symbols, whatever the organism studied; row order is not kept.

Genes (17): RPS28 RPS16 RPS27 RPS13 RPS19 FAU RPS23 RPS18 RPS17 RPS26 RPS15 RPS20 HTR1E RPS25 RPS29 RPS21 RPS24
Column: lg5c00143_si_004.pdf-0-Page

Paper: PMC12903436
